Paper: PMC10362244
Source: Rummagene, which extracts columns of genes from supplementary tables. Genes are given as human symbols even where the study used another organism, and not in the table's order.

Column: main.pdf-1-Gene_Symbols
Genes (41): ACE, AKT1, AKT2, ALB, DPP4, DRD1, EGFR, F2, FFAR1, FGFR1, FGFR2, HCAR2, HDAC1, HNF4A, HSD11B1, IGF1R, IL2, MAPK10, MAPK8, MMP2, MMP9, MTNR1B, NOS2, NOS3, NR1H4, NR3C1, NR3C2, PIK3R1, PPARA, PPARD, PPARG, PTGS1, PTGS2, PTPN1, RELA, REN, RET, SIRT1, SLC5A1, SLC5A2, TBXAS1
